Paper: PMC5595329
Source: Rummagene, which extracts columns of genes from supplementary tables. Genes are given as human symbols even where the study used another organism, and not in the table's order.

Column: pone.0184647.s002.docx-0-Primer_name
Caption: synthesized from Generay Biotech Co., Ltd. (Shanghai, China) and the sequences were listed in **S1 Table**  Primer sequences.Length (bp) of the PCR product are given for each primer pair.(DOCX)  Click here for additional data file
Genes (15): GAPDH, P2RX1, P2RX2, P2RX3, P2RX4, P2RX5, P2RX6, P2RX7, P2RY1, P2RY12, P2RY13, P2RY14, P2RY2, P2RY4, P2RY6
